Paper: PMC4245975
Gene lists read by software from the paper's tables and supplementary files (Rummagene). Names were converted to human gene symbols, whatever the organism studied; row order is not kept.

Column: supp_gku979_nar-02020-y-2014-File011.xlsx-MMonteys2014_TableS2-Symbol; supp_gku979_nar-02020-y-2014-File013.xlsx-MMonteys2014_TableS4-Unnamed_1
Caption: SUPPLEMENTARY DATA
Genes (67): ANKRD44, ASAP3, ATP6V1B2, BACH1, BCL2L2, BRAP, CAMK4, CAPZA2, CCDC6, CEBPD, CMTM4, COQ5, CSF3R, CSNK2A2, DENND5B, DENND6B, DPY19L3, DSPP, DYRK2, ELAVL1, FADS1, FOXD2, FRMD3, GLB1L, GRK1, ING5, JPH2, LIN7C, LOXL3, MAN2A1, MAPK11, MED12L, MPHOSPH9, MTHFD2L, MTRF1L, NUDT19, OSBP, PCDH15, PCDH9, PCGF3, PCK2, PLCL1, PLCZ1, POU2AF1, PPP3CA, PYCR1, RAP2A, RGS7BP, RPS15A, RSRC1, SH3RF1, SIX6, SOX12, SRRM4, TAL2, TARDBP, TMEM170B, TTC14, TWIST2, WDSUB1, WNT1, WNT3, WWP2, XPO7, ZBTB11, ZFHX3, ZIC4

Column: supp_gku979_nar-02020-y-2014-File010.xlsx-HDS1_Conservation_Off-targets_V-HumanGeneID
Caption: SUPPLEMENTARY DATA
Genes (441): A1BG, A2M, ABCA6, ABCD4, ACAA1, ACAD11, ACSBG1, ACSF2, ADAMTS4, ADCY1, ADCY3, AFF2, AKAP5, AKR1B1, AKR1C1, ALPP, ANKMY1, ANKRD10, ANKRD11, ANP32A, APCDD1, APOL4, APOLD1, ARFIP2, ARHGAP1, ARHGEF40, ASB7, ATF6B, ATG9B, BAK1, BBX, BCL2, BDP1, BEST3, BET1, BFAR, BORCS6, BRAT1, BRD3, BSCL2, C10orf67, C11orf24, C11orf87, C6orf89, C9orf72, CABP7, CACNG8, CALR, CAPN13, CBFA2T2, CCDC148, CCDC47, CCDC9, CCM2, CCND2, CCNY, CD55, CD8A, CDK6, CECR2, CEP68, CEP97, CERKL, CFAP97, CHSY1, CLCN1, CLEC4E, CLIP1, CLUH, CMPK2, CMYA5, CNTLN, COBLL1, COL4A4, COX6B2, CPNE7, CRB2, CSHL1, CSMD1, CTTNBP2, CUEDC1, CYRIB, DAG1, DALRD3, DBNL, DDX23, DDX24, DDX3Y, DEAF1, DENND2D, DHRS4, DNAAF11, DNLZ, DOCK6, DOK3, DPH2, DPH7, DPP8, DRG1, DTHD1, DVL2, DYNC1LI2, E2F2, EDC3, EEF1D, EFCAB6, EGFR, EHF, ELAVL2, ELOC, ELP3, ENDOD1, ENPP5, ENTPD2, ERBB4, ERG28, ERI2, ETAA1, ETF1, EXTL1, F2RL3, FADS3, FAM193A, FAM204A, FAM219B, FAM86B1, FANCA, FANCD2, FAP, FBH1, FCER2, FIBIN, FKBP7, FKRP, FLCN, FNBP1, FOXD3, FOXL2, FOXN3, FREM1, FSD2, FYRD1, FYTTD1, GARIN2, GARIN5B, GIMAP6, GNG7, GON7, GORASP1, GOT1, GPATCH8, GPC4, GPSM3, GRAMD2A, GSAP, GSPT1, GTF2IRD2B, GTF3C5, GTPBP4, H2AJ, HDLBP, HES2, HIVEP3, HMGA2, HNRNPM, HOXB1, HTR5A, IDH3B, IDI1, IER2, IGFBP3, IKZF1, IKZF4, IL24, IL9R, IMPG2, ING5, ITSN2, JMJD4, JPH2, KCNC1, KCNC2, KCNK15, KDM2B, KDM4B, KIAA0408, KIAA0513, KIAA1671, KIF3C, KIFBP, KLF16, KLHDC4, KLHDC7A, KLHL8, LACC1, LCLAT1, LCN10, LDB2, LENG8, LHX4, LHX9, LIN52, LRAT, LRIG1, LRRC15, LRRC75B, LUZP1, MADD, MAFA, MAGED2, MAN1A2, MAN2C1, MAP2K6, MAP3K21, MAP3K8, MAPK1, MAPK11, MECP2, MEGF9, METTL2A, MGAT3, MGRN1, MICAL3, MIOX, MKS1, MMS22L, MOGAT2, MPHOSPH8, MRGPRX3, MRPL30, MRTO4, MTCL3, MTFR1L, MUC4, MUTYH, MYB, MYCBP2, MYH9, MYO16, NAAA, NAGPA, NARF, NECTIN1, NEFM, NEK6, NFATC2IP, NFYB, NISCH, NLRP1, NR1I2, NR2F2, NRIP2, NRXN1, NSD2, NTRK3, NUP160, NVL, OBSL1, OLFML2A, ONECUT3, OOEP, OPRM1, OSBPL1A, OXLD1, PAWR, PBX1, PCDH15, PDHA1, PELI1, PER3, PEX1, PHF10, PHF20L1, PHIP, PIGO, PLPPR1, POLR2E, POMT1, POT1, PPFIA1, PPHLN1, PPP1R13B, PPP1R3F, PPP1R9B, PRKD1, PROZ, PSMD9, PSMF1, PTGS1, PTK2, PTPN2, PXDN, PYCR3, QSOX1, RAB11FIP4, RAB6B, RAI1, RALBP1, RAP1GAP2, RAPGEFL1, RASSF4, RBBP7, RBM25, RBM28, RBMXL2, RECQL5, RETREG2, REXO1, RHPN2, RNF112, RNH1, ROBO1, RPL37, RRP7A, RSF1, RTL5, SCARF2, SCG3, SCN5A, SCYL2, SCYL3, SDF2, SEC22C, SERINC5, SFTPB, SGMS1, SH3PXD2A, SH3RF2, SH3YL1, SHARPIN, SHPRH, SIN3A, SIRPA, SIRT7, SKIC2, SKIC8, SLC12A2, SLC22A17, SLC23A2, SLC25A46, SLC35H1, SLC38A9, SLC45A4, SLC67A2, SLC8B1, SLF2, SLIT3, SMN2, SMYD4, SNAP47, SNRNP200, SNRNP27, SNX20, SNX4, SOWAHB, SPATA13, SPATA33, SPPL2A, SPTA1, SPTB, SPTLC1, SRSF12, SRSF5, ST3GAL2, STIL, STXBP3, SYNGR2, TAP2, TAS1R1, TASL, TBC1D10A, TBC1D2, TECPR2, TERT, TGFBRAP1, TGIF2, THBD, TIFAB, TKFC, TMC4, TMEM11, TMEM141, TMEM161A, TMEM233, TMEM237, TNFRSF19, TNS4, TOGARAM2, TOR1AIP2, TOR1B, TP53BP1, TPCN2, TRAPPC2L, TRIM59, TRIP4, TRPM2, TSNAXIP1, TTF2, TUBA4A, TUBB, TUBGCP6, TYMS, UBE2G2, UBL4A, UBN2, UHMK1, USB1, USF3, USP36, USP43, USPL1, UTP6, VANGL2, VASH1, VMA22, VPS45, VPS51, WDR20, WDR37, WDR6, WHRN, WIPI2, WNK1, XPO7, XRN1, YBEY, ZBTB49, ZFC3H1, ZFP28, ZFP36, ZFP92, ZHX3, ZIC3, ZIC4, ZMPSTE24, ZNF23, ZNF451, ZNF507, ZNF780B, ZNF800, ZNF831

Column: supp_gku979_nar-02020-y-2014-File010.xlsx-HDS1_Conservation_Off-targets_V-GeneSymbol
Caption: SUPPLEMENTARY DATA
Genes (408): A1BG, A2M, ABCA6, ABCD4, ACAA1, ACBD6, ACSBG1, ACSF2, ADAMTS4, ADCY1, ADCY3, AFF2, AKAP5, AKR1B1, AKR1C1, ALPP, ANKMY1, ANKRD10, ANKRD11, APCDD1, APOL4, APOLD1, ARFIP2, ARHGAP1, ASB7, ATF6B, ATG9B, BAK1, BBX, BCL2, BDP1, BEST3, BFAR, BRD3, BSCL2, CABP7, CACNG8, CALR, CAPN13, CBFA2T2, CCDC148, CCDC47, CCDC9, CCM2, CCND2, CCNY, CD55, CD8A, CDK6, CECR2, CEP68, CEP97, CERKL, CFAP97, CHSY1, CLCN1, CLEC4E, CLIP1, CMPK2, CMYA5, CNTLN, COBLL1, COL4A4, COX6B2, CPNE7, CRB2, CSHL1, CSMD1, CTTNBP2, CUEDC1, CYRIB, DAG1, DALRD3, DBNL, DDX23, DDX24, DDX3Y, DDX52, DEAF1, DENND2D, DHRS4, DNAAF11, DNLZ, DOCK6, DOK3, DPH2, DPH7, DPP8, DRG1, DTHD1, DVL2, DYNC1LI2, E2F2, EDC3, EEF1D, EFCAB6, EGFR, EHF, ELAVL2, ELP3, ENDOD1, ENPP5, ENTPD2, ERBB4, ERI2, ETAA1, ETF1, EXTL1, F2RL3, FADS3, FAM193A, FAM86B1, FANCA, FANCD2, FAP, FBH1, FCER2, FIBIN, FKBP7, FKRP, FLCN, FNBP1, FOXD3, FOXL2, FOXN3, FREM1, FSD2, FYRD1, FYTTD1, GARIN2, GIMAP6, GNG7, GORASP1, GOT1, GPATCH8, GPC4, GPSM3, GRAMD2A, GSAP, GSPT1, GTF2IRD2B, GTF3C5, GTPBP4, HDLBP, HES2, HIVEP3, HMGA2, HNRNPM, HOXB1, HTR5A, IDH3B, IDI1, IER2, IGFBP3, IKZF1, IKZF4, IL24, IL9R, IMPG2, ING5, ITSN2, JMJD4, JPH2, KCNC1, KCNC2, KCNK15, KDM2B, KDM4B, KIAA0513, KIAA1671, KIF3C, KIFBP, KLF16, KLHDC4, KLHDC7A, KLHL8, LCLAT1, LCN10, LCN6, LDB2, LENG8, LHX4, LHX9, LIN52, LRAT, LRIG1, LRRC15, LUZP1, MADD, MAFA, MAGED2, MAN1A2, MAN2C1, MAP2K6, MAP3K8, MAPK1, MAPK11, MECP2, MEGF9, METTL2A, MGAT3, MGRN1, MIOX, MKS1, MOGAT2, MPHOSPH8, MRGPRX3, MRPL30, MRTO4, MTFR1L, MUC4, MUTYH, MYB, MYCBP2, MYH9, MYO16, NAAA, NAGPA, NARF, NECTIN1, NEFM, NEK6, NFATC2IP, NFYB, NISCH, NLRP1, NR1I2, NR2F2, NRIP2, NRXN1, NSD2, NTRK3, NUP160, NVL, OBSL1, OLFML2A, ONECUT3, OOEP, OPRM1, OSBPL1A, PAWR, PBX1, PCDH15, PCDH20, PDHA1, PELI1, PER3, PEX1, PHF10, PHF20L1, PHIP, PIGO, PLPPR1, POLR2E, POMT1, POT1, PPFIA1, PPHLN1, PPP1R13B, PPP1R3F, PPP1R9B, PRKD1, PROZ, PSMD9, PSMF1, PTGS1, PTK2, PTPN2, PXDN, PYCR3, QSOX1, RAB11FIP4, RAB6B, RAI1, RALBP1, RAP1GAP2, RAPGEFL1, RASSF4, RBBP7, RBM25, RBM28, RBMXL2, RECQL5, RETREG2, REXO1, RHPN2, RNF112, RNH1, ROBO1, RPL37, RSF1, SCG3, SCN5A, SCYL2, SCYL3, SDF2, SEC22C, SERINC5, SFTPB, SGMS1, SH3PXD2A, SH3RF2, SH3YL1, SHARPIN, SHPRH, SIN3A, SIRPA, SIRT7, SKIC2, SKIC8, SLC12A2, SLC22A17, SLC23A2, SLC25A46, SLC25A53, SLC35H1, SLC38A9, SLC45A4, SLC67A2, SLC8B1, SLF2, SLIT3, SMN2, SMYD4, SNAP47, SNRNP200, SNRNP27, SNX20, SNX4, SOWAHB, SPATA13, SPPL2A, SPTA1, SPTB, SPTLC1, SRSF12, SRSF5, ST3GAL2, STIL, STXBP3, SYNGR2, TAP2, TAS1R1, TBC1D10A, TBC1D2, TECPR2, TERT, TGFBRAP1, TGIF2, THBD, TKFC, TMC4, TMEM11, TMEM161A, TMEM237, TNFRSF19, TNS4, TOGARAM2, TOR1AIP2, TOR1B, TP53BP1, TPCN2, TRAPPC2L, TRIM59, TRIP4, TRPM2, TSNAXIP1, TTF2, TUBA4A, TUBGCP6, TYMS, UBE2G2, UBL4A, UBN2, UHMK1, USF3, USP36, USP43, USPL1, UTP6, VANGL2, VASH1, VMA22, VPS45, WDR20, WDR37, WDR6, WHRN, WIPI2, WNK1, XPO7, XRN1, ZBTB49, ZFC3H1, ZFP28, ZFP36, ZFP92, ZHX3, ZIC3, ZIC4, ZMPSTE24, ZNF23, ZNF451, ZNF507, ZNF780B, ZNF800, ZNF831, ZNHIT3

Column: supp_gku979_nar-02020-y-2014-File012.xlsx-TableS3-Unnamed_1
Caption: SUPPLEMENTARY DATA
Genes (150): ADORA2A, AFG1L, AK4, AKAP5, ANKRD16, APOLD1, ARHGEF40, ARL14EPL, B3GALT5, BCL2, BCL2L13, BDP1, BMI1, BNIP2, CAMK1D, CAMTA1, CAND1, CBX4, CCDC127, CCDC148, CCDC9, CCND2, CCNY, CCT6A, CD8A, CDADC1, CECR2, CHSY1, CLDN18, CMYA5, COL4A4, CPED1, CPNE7, CRNKL1, CSGALNACT2, CSNK1G3, CTNNB1, DAG1, DECR1, DENND1B, DENND2D, DERL1, DGKG, DHRS4, DKK1, DNAAF11, DNAJC3, DNMBP, EAF1, EHF, ELOF1, EPC2, EPS8, ETAA1, EXTL1, FAT3, FBXO33, FOXL2, FSD2, FUBP1, FXYD6, FYTTD1, GALNTL6, GNAL, GNG12, GNS, GUCY1A2, HOXB1, HS3ST3A1, HSPA12A, IER2, IL33R, IL9R, ING5, IRGQ, ITGA9, KDM4B, KIF14, LRAT, LUZP1, MACF1, MAP3K20, MAP3K8, MPHOSPH8, MPRIP, MTCL1, MYH9, MYNN, NAA16, NAAA, NARF, NFATC2IP, NIN, NR1I2, NR2F2, NR6A1, NT5DC3, PCDH15, PDZD2, PGBD1, PIK3R2, PPHLN1, PRKAB1, PRMT3, PRPF18, RAB6B, RAPGEF2, RASAL2, RASGRP3, RASSF4, RAVER2, RETREG2, RHPN2, RNF185, RPS6KB1, RPS6KC1, SDF4, SH3PXD2A, SLC25A46, SLC31A1, SLC39A9, SLF2, SMAD9, SOX10, SPPL2A, SPTB, SRSF12, TEAD1, TET2, TFAP2B, TGIF2, THTPA, TIFAB, TMEM167A, TMEM229A, TSC22D4, TSPAN2, TXNL4A, TXNRD1, TYMS, UBN2, USP39, USP6NL, WNK1, WWP1, XPO7, XXYLT1, YBEY, ZFP36, ZMPSTE24
